Paper: PMC12359875
Source: Rummagene, which extracts columns of genes from supplementary tables. Genes are given as human symbols even where the study used another organism, and not in the table's order.

Column: 12885_2025_14751_MOESM9_ESM.docx-3-Unnamed_0; 12885_2025_14751_MOESM9_ESM.docx-4-Row
Genes (6): BMP4, GREM1, ID1, TGFA, TGFB1, TGFB2
